Paper: PMC11497953
Gene lists read by software from the paper's tables and supplementary files (Rummagene). Names were converted to human gene symbols, whatever the organism studied; row order is not kept.

Column: KHVI_20_2410579.nxml-Table_5-Analytes
Genes (17): IL15, IL10, IL5, IL6, CXCL10, VEGFA, IL2, IL13, CCL3, CXCL8, IL9, CCL2, CCL5, IL17A, CCL4, IL7, IL4
